Source: Rummagene, which extracts columns of genes from supplementary tables. Genes are given as human symbols even where the study used another organism, and not in the table's order.

Genes (39): TMSB10 GPRIN3 CHCHD2 TIMM8B ARHGEF2 MARCKS KRT9 HYOU1 CAPN6 VGF TXLNB AKR1C1 CDK1 EPN1 GDF15 CPNE2 LEPR FHOD1 S100A4 IGFBP2 BRAT1 IGF2 COX19 ST3GAL2 TRMT11 UQCRH PPP1R21 CASP3 NUCB2 NUCB1 SCG2 IDH1 TUBGCP3 FLNC HSPA5 ARG2 ATP5IF1 PRIM2 SQSTM1
Column: pnas.2427211122.sd01.xlsx-S1A_Combo_vs_Control-Unnamed_2; pnas.2427211122.sd01.xlsx-S1A_Combo_vs_Control-Unnamed_3

Genes (51): TXLNB COX7B NCOA6 LSG1 CHGB SLC30A9 TGM2 CISD1 TPD52 PEAK1 KIZ H3Y2 GNAT1 VSX2 VIP AVEN ALG9 CHAF1A AFAP1 NEFH SCN7A GLA RAB10 TTYH3 NPY TYRP1 MYH16 TNIK ACE MAP1S SENP3 RFTN1 CPLX2 PALM CD151 TECR ITCH ENTR1 SCGN FHOD1 DCX CD63 PLAT CALCB H2AC25 CTU1 SCG3 ATP7A FLNB COG1 SCG2
Column: pnas.2427211122.sd01.xlsx-S1B_ATRA_vs_Control-Unnamed_3

Paper: PMC12207458
